Paper: PMC6269928
Source: Rummagene, which extracts columns of genes from supplementary tables. Genes are given as human symbols even where the study used another organism, and not in the table's order.

Column: molecules-18-04002.nxml--Enzyme_Gene_symbol
Caption: bond, can act as substrates for DHCR24 with 24-dehydrolathosterol having the highest DHCR24 affinity (**Table 4**)  Kinetic parameters of cholesterol synthesis enzymes with specific sterols as substratesCYP51A1DHCR14EBPSC5DLDHCR7DHCR24
Genes (13): CYP51A1, DHCR24, DHCR7, EBP, FDFT1, HMGCR, HSD17B7, LBR, LSS, MSMO1, NSDHL, SC5D, SQLE

Column: molecules-18-04002.nxml--Enzyme
Genes (5): CYP51A1, DHCR24, DHCR7, EBP, SC5D
